Source: Rummagene, which extracts columns of genes from supplementary tables. Genes are given as human symbols even where the study used another organism, and not in the table's order.

Genes (7): CSF3R, CXCR1, FPR1, PF4, S100A8, S100A9, VNN2
Column: v1.xml-Table_2-Gene_Symbol

Paper: PMC10980359
